Gene lists read by software from the paper's tables and supplementary files (Rummagene). Names were converted to human gene symbols, whatever the organism studied; row order is not kept.

Genes (6): CFL1, IK, PUM1, ZNF2, DMC1, SPO11
Column: 41467_2022_Article_35549.pdf-78-Unnamed_6

Paper: PMC9790007
